Paper: PMC8766410
Source: Rummagene, which extracts columns of genes from supplementary tables. Genes are given as human symbols even where the study used another organism, and not in the table's order.

Column: fnins-15-648476.nxml--Nucleotide_or_nucleoside_receptor
Genes (7): ADA ADO AR ATP8A2 NT5E P2RX7 SLC29A1
